Paper: PMC5847532
Source: Rummagene, which extracts columns of genes from supplementary tables. Genes are given as human symbols even where the study used another organism, and not in the table's order.

Column: 41398_2018_109_MOESM1_ESM.docx-1-Accession_Number
Caption: Detailed description of studies, experimental procedures, and reagent information is provided in **Supplementary Materials**  Supplementary materials 7 13 2017.docx
Genes (23): C1QA ACTN1 FETUB C1QC CAP1 AZGP1 MMRN1 APOC3 VWF APOH APOE C1QB APOC2 LPA GPX3 APOA4 SLC25A6 C1S KNG1 KLKB1 PRDX6 AMBP FERMT3
